Paper: PMC9236612 (part 2 of 2)
Gene lists read by software from the paper's tables and supplementary files (Rummagene). Names were converted to human gene symbols, whatever the organism studied; row order is not kept.

Column: elife-73944-supp1.xlsx-BioID-Gheiratmand_et_al
Caption: 91, 136, and 56 high-confidence hits that positively or negatively affected cell growth, respectively (**Supplementary file 1**)  Summary of screening data
Genes (657): AASDHPPT, ACO2, ADD2, ADGRL2, AGO1, AGO2, AHI1, AIP, AKAP11, AKTIP, ALDH9A1, ALG13, ALMS1, AMER1, AMOT, AMOTL1, ANKRD26, ANKRD28, ANKRD52, ANKS3, ANXA11, AP2A1, AP2A2, AP2M1, APC, AQR, ARHGAP35, ARHGEF6, ARHGEF7, ARID1B, ARID3A, ARID5B, ARMC9, ATAT1, ATF7IP, AZI2, BAG4, BAG5, BAG6, BBS1, BBS2, BBS4, BBS5, BBS7, BBS9, BBX, BCOR, BCORL1, BEND3, BICD1, BICD2, BIRC6, BLZF1, BRCA2, BRMS1L, BTF3, BTF3L4, C10orf88, C19orf44, C1orf35, C2CD3, CABLES1, CACTIN, CACYBP, CAMSAP1, CAMSAP2, CAMSAP3, CC2D1A, CCDC112, CCDC136, CCDC138, CCDC14, CCDC174, CCDC18, CCDC22, CCDC57, CCDC61, CCDC66, CCDC77, CCDC88A, CCDC92, CCHCR1, CCNB1, CCNB2, CCP110, CCSER2, CCT2, CDC123, CDC20, CDK5RAP2, CDKN2A, CDR2, CDR2L, CELF1, CENPC, CENPH, CEP104, CEP112, CEP120, CEP128, CEP131, CEP135, CEP152, CEP162, CEP164, CEP170B, CEP192, CEP20, CEP250, CEP290, CEP295, CEP350, CEP41, CEP43, CEP44, CEP55, CEP57, CEP57L1, CEP63, CEP72, CEP78, CEP85, CEP85L, CEP89, CEP95, CEP97, CETN3, CFAP410, CHD1, CHD8, CIC, CIP2A, CISD2, CKAP2, CKAP2L, CLASP1, CLSPN, CNOT1, CNOT11, CNOT2, CNTLN, CNTROB, COG4, COMMD1, COMMD2, COMMD3, CPAP, CPSF7, CREBBP, CSNK1D, CSNK1E, CSPP1, CSTF2T, CTNNB1, CTNND1, CUL3, CUL4A, CUL4B, CYLD, DAB2IP, DAPK3, DBT, DDX54, DEAF1, DGKH, DHX35, DIAPH3, DLG5, DNAAF10, DNAAF2, DNAJA1, DNAJC7, DNMBP, DOT1L, DRC4, DSG2, DSP, DTNA, DVL2, DYNC1LI1, DYNLL2, E2F3, E2F4, E2F5, E2F6, EFNB1, EIF4ENIF1, EMSY, ENTR1, EP400, EPB41L5, EPS15, EVI5, EWSR1, EYA4, FAM120A, FAM161A, FAM184A, FAM193A, FBRS, FCHO2, FHIP2A, FIBP, FKBP4, FLII, FLOT1, FOXK1, FOXK2, FTO, FUBP3, GATAD2A, GEN1, GET4, GGA1, GIGYF1, GIT1, GIT2, GOPC, GORASP2, GPATCH1, GPHRA, GPN1, GPRASP2, GPRIN3, GRIP1, GSE1, GTSE1, HAUS1, HAUS2, HAUS3, HAUS4, HAUS5, HAUS6, HAUS7, HAUS8, HDAC3, HECTD1, HELZ, HERC2, HIGD1A, HIVEP1, HMMR, HOOK1, HOOK3, HSP90AB1, HSPA2, HSPA4L, HSPBP1, ICE2, IFFO1, IFFO2, IFT20, IFT22, IFT46, IFT52, IFT54, IFT56, IFT57, IFT74, IFT81, INTS14, IPO8, IQCB1, IQCC, IRS4, ISCA1, ISOC1, ITSN1, JMJD1C, KANSL3, KAT7, KATNA1, KATNAL1, KATNB1, KCNB2, KDELR1, KDM1A, KDM2B, KIAA0232, KIAA0586, KIAA0753, KIAA1217, KIAA1328, KIAA1671, KIF14, KIF20A, KIF2C, KIF7, KIFBP, KIRREL1, KIZ, KLHL8, KMT5B, KNSTRN, LATS2, LCA5, LIN54, LMO7, LRIF1, LRRC49, LRRCC1, LRRFIP2, LSM2, LTV1, LUZP1, LZTS2, MACO1, MAD2L2, MAGED1, MAP1S, MAP3K7, MAP7, MAP7D1, MAP7D2, MAP7D3, MAPK6, MARF1, MBIP, MCC, MCM10, MCM3AP, MCTS1, MECOM, MED1, MED23, MED24, MED4, MFAP1, MGA, MIB1, MIB2, MIF, MIOS, MIPOL1, MIS18BP1, MOB4, MORC4, MPHOSPH9, MTCL1, MTCL2, MTMR4, MTPN, MTUS1, MYBL2, MYH10, MYO5C, N4BP1, N4BP2, NAV1, NBR1, NCKAP5L, NCKIPSD, NCOA2, NCOA6, NCOR1, NCOR2, NDC80, NDE1, NDEL1, NEDD1, NEK1, NEURL4, NFATC3, NFRKB, NIN, NINL, NME1, NME7, NOTCH2, NPHP4, NR2C1, NUDC, NUDCD2, NUDCD3, NUF2, NUP153, NUP160, NUP37, NUP43, NUP98, NYNRIN, OBI1, ODF2, ODF2L, OFD1, OSBPL3, PALLD, PAN2, PASK, PATJ, PAWR, PCF11, PCGF6, PCM1, PCNT, PDCD2L, PDXDC1, PDZD11, PDZRN3, PEF1, PEG10, PELP1, PEX19, PHF14, PHLDB1, PHLDB2, PIBF1, PIK3C2A, PIK3C2B, PIK3R1, PJA2, PKP4, PLEKHA5, PLEKHA7, PLEKHG1, PLEKHH2, PLK1, PM20D2, POC1A, POC1B, POC5, POLR2A, POLR2B, POLR2C, POM121, POM121C, PPFIA1, PPIH, PPP2R3A, PPP5C, PPP6R1, PPP6R2, PRDM2, PRDX1, PRICKLE1, PRKAR1A, PRKAR1B, PROSER3, PRPF18, PRPF3, PRPF38A, PRPF4, PRRC2B, PTPN13, PTPN14, PUM1, PUM2, PUM3, PYCR1, QKI, R3HDM2, RALGAPA1, RALGAPB, RASAL2, RASSF8, RAVER1, RB1, RBBP6, RBL1, RBM20, RBM33, RBM4, RBM5, RBM6, RBX1, RCOR1, RCOR3, RGPD8, RINT1, RNF2, RNF214, RNF216, RNPEP, ROBO1, RPAP2, RPAP3, RPGRIP1L, RREB1, RRM2, RRP8, SACK1B, SACK1H, SANBR, SASS6, SATB2, SAV1, SCAPER, SCLT1, SDCCAG8, SEC16A, SEC24B, SEC24C, SECISBP2, SENP1, SENP2, SFI1, SHCBP1, SHKBP1, SIPA1L1, SIPA1L2, SIPA1L3, SIRT2, SIX4, SLC39A10, SLC4A7, SLMAP, SMG7, SMPD4, SMTNL2, SNX19, SNX29, SPAG5, SPATA2, SPATA24, SPATA2L, SPATS2, SPC25, SPICE1, SQSTM1, SSX2IP, ST13, ST7, STIL, STIP1, STK24, STON2, STRIP1, STRIP2, STRN, STRN3, STRN4, STXBP4, SUGT1, SUPT6H, SUPT7L, SYNJ2, SYNM, TAB1, TAB2, TACC3, TADA3, TAF4, TAF5, TAF6, TAF6L, TAF9, TANC1, TANK, TASOR, TBC1D15, TBC1D17, TBC1D19, TBC1D2B, TBC1D31, TBC1D5, TBCB, TBK1, TBKBP1, TBL1XR1, TCF20, TCHP, TDRD3, TEX9, TFAM, TFAP2A, TFDP1, TJP1, TNIP1, TNPO2, TNRC6A, TNRC6B, TNRC6C, TOGARAM1, TOM1L2, TOP2B, TOP3B, TP53BP2, TRAF7, TRIM13, TRIM24, TRIM26, TRIM27, TRIM36, TRIM37, TRIM41, TRIM56, TRIP6, TRPS1, TSC1, TSG101, TSHZ3, TTC1, TTC12, TTC4, TTC8, TTF2, TTK, TTLL1, TTLL5, TXLNA, TXLNG, TXNDC9, UBE2L3, UBR4, UBR5, UGGT1, UNK, URI1, USP53, USP54, USP9X, UXT, VANGL1, VANGL2, VPS37A, VPS52, VPS53, VPS54, WAC, WASHC3, WASHC4, WASHC5, WDCP, WDR33, WDR6, WDR62, WDR83, WDR90, WRAP73, WWC1, XAB2, XPO5, YEATS2, YLPM1, YTHDC2, ZBTB10, ZBTB9, ZC3H7A, ZCCHC3, ZEB2, ZFHX3, ZFHX4, ZHX1, ZHX2, ZHX3, ZMYM4, ZNF106, ZNF217, ZNF281, ZNF318, ZNF362, ZNF516, ZNF536, ZNF609, ZNF703, ZNF830, ZZZ3

Column: elife-73944-supp1.xlsx-Previous_screens-Centrosome_loss_screens
Caption: 91, 136, and 56 high-confidence hits that positively or negatively affected cell growth, respectively (**Supplementary file 1**)  Summary of screening data
Genes (27): ADAM21, CDK5RAP2, CDKN1A, GMPS, GRAPL, HAUS6, KLK13, MATCAP1, NOA1, NUP50, PCDHA8, PFN4, QNG1, RBM28, RTN2, SLC5A5, SPARCL1, ST6GALNAC3, TMED6, TMEM119, TP53, TP53BP1, TRIM37, USP28, WDR5, ZNF823, ZWILCH

Column: elife-73944-supp1.xlsx-Previous_screens-Unnamed_1
Caption: 91, 136, and 56 high-confidence hits that positively or negatively affected cell growth, respectively (**Supplementary file 1**)  Summary of screening data
Genes (39): AGAP6, ASB13, ATP5F1D, B4GALT7, CCDC148, CD5, CDKN1A, CDKN1C, CHRD, CPPED1, DEFA1B, DMRTC1B, DNASE1, FGGY, GNA12, GOLGA6B, GPALPP1, HBM, KRTAP5-10, LTBP3, MAP1LC3B2, OR5J2, PDIK1L, POTEG, RND1, SLC10A3, SLC23A3, SPDYE2B, STK3, TIGD4, TMEFF1, TP53, TP53BP1, TRPC7, UBASH3B, USP17L1, USP28, VWA1, ZNF618

Column: elife-73944-supp1.xlsx-Previous_screens-Unnamed_2
Caption: 91, 136, and 56 high-confidence hits that positively or negatively affected cell growth, respectively (**Supplementary file 1**)  Summary of screening data
Genes (27): BPIFB4, CDKN1A, CHD8, CSNK2A1, DNAJC9, DVL3, FBXO42, GAGE7, NPIPB3, OR56A1, PCDHAC2, PCDHGC5, PDSS1, PRDM11, RNF20, RWDD3, STOML3, SYDE1, TBCEL, TECPR2, TP53, TP53BP1, TRIM37, TSPY8, UGT1A9, USP28, WTAP

Column: elife-73944-supp1.xlsx-Previous_screens-PLK4_Overxpression_Screen
Caption: 91, 136, and 56 high-confidence hits that positively or negatively affected cell growth, respectively (**Supplementary file 1**)  Summary of screening data
Genes (30): ANKRD26, C2CD3, CASP2, CDKN1A, CEP120, CEP135, CEP152, CEP20, CEP295, CEP350, CPAP, CRADD, EIF3H, HYLS1, KIAA0753, NXT1, PIBF1, PIDD1, PPP1R35, RTTN, SASS6, SCLT1, SPICE1, STIL, STT3B, TEDC1, TEDC2, TP53, TUBD1, TUBE1

Column: elife-73944-supp1.xlsx-Comparisons-RPE-1_positive_hits_only; elife-73944-supp1.xlsx-Comparisons-PLK4_inactivation_screens_this_study_RPE-1_and_A375_500_nM_Meitinger_et_al_Lambrus_et_al_Fong_et_al
Caption: 91, 136, and 56 high-confidence hits that positively or negatively affected cell growth, respectively (**Supplementary file 1**)  Summary of screening data
Genes (5): BCR, CDKN1A, TP53, TP53BP1, USP28

Column: elife-73944-supp1.xlsx-Comparisons-Unnamed_2
Caption: 91, 136, and 56 high-confidence hits that positively or negatively affected cell growth, respectively (**Supplementary file 1**)  Summary of screening data
Genes (14): AHR, ARNT, CAPRIN1, CHD8, CTNNBIP1, CYRIB, LARP1, NF2, PTPN14, RB1, RBM5, SCAF4, TAOK1, XPO7

Column: elife-73944-supp1.xlsx-Comparisons-Unnamed_4
Caption: 91, 136, and 56 high-confidence hits that positively or negatively affected cell growth, respectively (**Supplementary file 1**)  Summary of screening data
Genes (33): AIP, AMBRA1, ANKRD26, CAB39, CAMSAP2, CASP2, CEP85, CPAP, CRADD, DYRK1A, E2F1, FIBP, FRYL, FUBP3, KCTD5, KEAP1, KIAA0753, MAP2K3, MAP3K4, MAPKAPK2, PDCD10, PIBF1, PIDD1, PIH1D1, SHMT2, SLC9A7, STIL, STK11, THRAP3, TM2D2, USP34, USP9X, ZNF691

Column: elife-73944-supp1.xlsx-Comparisons-Unnamed_6
Caption: 91, 136, and 56 high-confidence hits that positively or negatively affected cell growth, respectively (**Supplementary file 1**)  Summary of screening data
Genes (33): ANKRD28, ARID2, ASTE1, ATG9A, AXIN1, BAG6, BIRC2, CCDC6, CCDC71L, CSNK2A2, EP300, FAM193A, FLCN, FOXC2, FRMD6, GMEB2, GPATCH8, HBS1L, METTL14, NCOA5, PBRM1, PELO, R3HDM4, RBM15, RPL22, SETD1B, SPIN1, TRAF3, TRIR, YLPM1, ZC3H15, ZGPAT, ZMAT3

Column: elife-73944-supp1.xlsx-Comparisons-A375_positive_hits_only
Caption: 91, 136, and 56 high-confidence hits that positively or negatively affected cell growth, respectively (**Supplementary file 1**)  Summary of screening data
Genes (8): BCR, CDKN1A, NF2, PDCD10, SRRD, TP53, TP53BP1, USP28

Column: elife-73944-supp1.xlsx-Comparisons-Unnamed_9
Caption: 91, 136, and 56 high-confidence hits that positively or negatively affected cell growth, respectively (**Supplementary file 1**)  Summary of screening data
Genes (9): CCAR1, CFAP410, CSK, CSNK2A2, KCTD5, KEAP1, PPP6R3, RBFOX2, TRIM37

Column: elife-73944-supp1.xlsx-Comparisons-Unnamed_12
Caption: 91, 136, and 56 high-confidence hits that positively or negatively affected cell growth, respectively (**Supplementary file 1**)  Summary of screening data
Genes (54): AMOTL2, ANKRD26, BICD2, C2CD3, CASP2, CCP110, CEP120, CEP135, CEP152, CEP295, CEP350, CEP76, CEP85, CEP97, CFAP97, CPAP, CRADD, CUL3, DET1, FBXO11, FUBP1, GPATCH8, GSK3B, HYLS1, KDM5A, KIAA0753, KIF15, KIF18B, LARP1, MTHFD1L, MYO9B, NEK1, OR56A4, PHF20, PIBF1, PIDD1, PLK4, PPP1R35, RBM10, RTTN, SAFB2, SASS6, SAV1, SCAF4, SEPSECS, SLC20A1, SSNA1, STIL, TAOK1, TEDC1, TEDC2, TUBD1, USP9X, UXS1

Column: elife-73944-supp1.xlsx-Comparisons-Unnamed_13
Caption: 91, 136, and 56 high-confidence hits that positively or negatively affected cell growth, respectively (**Supplementary file 1**)  Summary of screening data
Genes (17): ATP1B4, ATP5F1B, CEP57, CHD8, CLK3, CRACR2A, EIF3D, IKZF2, KIF2A, MKKS, MNT, PGP, RBM12, SCAF8, STRIP1, STRN, TASP1

Column: elife-73944-supp1.xlsx-Comparisons-Unnamed_14
Caption: 91, 136, and 56 high-confidence hits that positively or negatively affected cell growth, respectively (**Supplementary file 1**)  Summary of screening data
Genes (9): BTBD9, C2CD5, DHX29, L3MBTL3, RPL22, SCAPER, SLC30A9, WLS, ZFP91

Column: elife-73944-supp1.xlsx-Comparisons-RPE-1_200_nM_A375_200_nM_positive_hits_only
Caption: 91, 136, and 56 high-confidence hits that positively or negatively affected cell growth, respectively (**Supplementary file 1**)  Summary of screening data
Genes (24): ANKRD26, BCR, CASP2, CDKN1A, CEP85, CPAP, CRADD, KCTD5, KEAP1, KIAA0753, LARP1, NF2, PDCD10, PIBF1, PIDD1, SCAF4, SHMT2, STIL, TAOK1, TP53, TP53BP1, TRIM37, USP28, USP9X

Column: elife-73944-supp1.xlsx-Comparisons-Unnamed_17
Caption: 91, 136, and 56 high-confidence hits that positively or negatively affected cell growth, respectively (**Supplementary file 1**)  Summary of screening data
Genes (29): AHR, AIP, AMBRA1, ARNT, CAB39, CAMSAP2, CAPRIN1, CHD8, CTNNBIP1, CYRIB, DYRK1A, E2F1, FIBP, FRYL, FUBP3, MAP2K3, MAP3K4, MAPKAPK2, PIH1D1, PTPN14, RB1, RBM5, SLC9A7, STK11, THRAP3, TM2D2, USP34, XPO7, ZNF691

Column: elife-73944-supp1.xlsx-Comparisons-Unnamed_18
Caption: 91, 136, and 56 high-confidence hits that positively or negatively affected cell growth, respectively (**Supplementary file 1**)  Summary of screening data
Genes (51): AMOTL2, BICD2, C2CD3, CCAR1, CCP110, CEP120, CEP135, CEP152, CEP295, CEP350, CEP76, CEP97, CFAP410, CFAP97, CSK, CSNK2A2, CUL3, DET1, FBXO11, FUBP1, GPATCH8, GSK3B, HYLS1, KDM5A, KIF15, KIF18B, LATS2, MTHFD1L, MYO9B, NEK1, OR56A4, PHF20, PLK4, PPP1R35, PPP6R3, RBFOX2, RBM10, RTTN, SAFB2, SASS6, SAV1, SEPSECS, SLC20A1, SRRD, SSNA1, STK40, TEDC1, TEDC2, TIPARP, TUBD1, UXS1

Column: elife-73944-supp1.xlsx-Comparisons-RPE-1_A375_500nM_positive_hits_only
Caption: 91, 136, and 56 high-confidence hits that positively or negatively affected cell growth, respectively (**Supplementary file 1**)  Summary of screening data
Genes (6): BCR, CDKN1A, TP53, TP53BP1, TRIM37, USP28

Column: elife-73944-supp1.xlsx-Comparisons-Unnamed_23
Caption: 91, 136, and 56 high-confidence hits that positively or negatively affected cell growth, respectively (**Supplementary file 1**)  Summary of screening data
Genes (30): ATP1B4, ATP5F1B, CCAR1, CEP57, CFAP410, CHD8, CLK3, CRACR2A, CSK, CSNK2A2, EIF3D, IKZF2, KCTD5, KEAP1, KIF2A, MKKS, MNT, NF2, PDCD10, PGP, PPP6R3, RBFOX2, RBM12, SCAF8, SRRD, STRIP1, STRN, TASP1, UBE2K, ZC3H15

Column: elife-73944-supp1.xlsx-Comparisons-RPE-1_A375_Nutlin-3a_positive_hits_only
Caption: 91, 136, and 56 high-confidence hits that positively or negatively affected cell growth, respectively (**Supplementary file 1**)  Summary of screening data
Genes (8): BCR, CDKN1A, NF2, RPL22, TP53, TP53BP1, USP28, ZC3H15

Column: elife-73944-supp1.xlsx-Comparisons-Unnamed_26
Caption: 91, 136, and 56 high-confidence hits that positively or negatively affected cell growth, respectively (**Supplementary file 1**)  Summary of screening data
Genes (45): AHR, ANKRD28, ARID2, ARNT, ASTE1, ATG9A, AXIN1, BAG6, BIRC2, CAPRIN1, CCDC6, CCDC71L, CHD8, CSNK2A2, CTNNBIP1, CYRIB, EP300, FAM193A, FBXO42, FLCN, FOXC2, FRMD6, GMEB2, GPATCH8, HBS1L, LARP1, METTL14, NCOA5, PBRM1, PELO, PTPN14, R3HDM4, RB1, RBM15, RBM5, SCAF4, SETD1B, SPIN1, TAOK1, TRAF3, TRIR, XPO7, YLPM1, ZGPAT, ZMAT3

Column: elife-73944-supp1.xlsx-Comparisons-Unnamed_27
Caption: 91, 136, and 56 high-confidence hits that positively or negatively affected cell growth, respectively (**Supplementary file 1**)  Summary of screening data
Genes (15): BTBD9, C2CD5, DHX29, L3MBTL3, LATS2, PDCD10, SCAPER, SHMT2, SLC30A9, SRRD, STK40, TIPARP, UBE2K, WLS, ZFP91

Column: elife-73944-supp1.xlsx-Comparisons-PLK4_activation_screens_this_study_RPE-1_and_A375_200_nM_Evans_et_al
Caption: 91, 136, and 56 high-confidence hits that positively or negatively affected cell growth, respectively (**Supplementary file 1**)  Summary of screening data
Genes (23): ANKRD26, BCR, C2CD3, CASP2, CDKN1A, CEP120, CEP135, CEP152, CEP350, CPAP, CRADD, HYLS1, KIAA0753, PIBF1, PIDD1, PPP1R35, RTTN, SASS6, STIL, TEDC1, TEDC2, TP53, TUBD1

Column: elife-73944-supp1.xlsx-Comparisons-Unnamed_40
Caption: 91, 136, and 56 high-confidence hits that positively or negatively affected cell growth, respectively (**Supplementary file 1**)  Summary of screening data
Genes (81): AHR, AIP, AMBRA1, AMOTL2, ARNT, BICD2, CAB39, CAMSAP2, CAPRIN1, CCAR1, CCP110, CEP295, CEP76, CEP85, CEP97, CFAP410, CFAP97, CHD8, CSK, CSNK2A2, CTNNBIP1, CUL3, CYRIB, DET1, DYRK1A, E2F1, FBXO11, FIBP, FRYL, FUBP1, FUBP3, GPATCH8, GSK3B, KCTD5, KDM5A, KEAP1, KIF15, KIF18B, LARP1, LATS2, MAP2K3, MAP3K4, MAPKAPK2, MTHFD1L, MYO9B, NEK1, NF2, OR56A4, PDCD10, PHF20, PIH1D1, PLK4, PPP6R3, PTPN14, RB1, RBFOX2, RBM10, RBM5, SAFB2, SAV1, SCAF4, SEPSECS, SHMT2, SLC20A1, SLC9A7, SRRD, SSNA1, STK11, STK40, TAOK1, THRAP3, TIPARP, TM2D2, TP53BP1, TRIM37, USP28, USP34, USP9X, UXS1, XPO7, ZNF691

Column: elife-73944-supp1.xlsx-Comparisons-Unnamed_41
Caption: 91, 136, and 56 high-confidence hits that positively or negatively affected cell growth, respectively (**Supplementary file 1**)  Summary of screening data
Genes (8): CEP20, CEP295, EIF3H, NXT1, SCLT1, SPICE1, STT3B, TUBE1

Column: elife-73944-supp1.xlsx-Summary-Unique
Caption: 91, 136, and 56 high-confidence hits that positively or negatively affected cell growth, respectively (**Supplementary file 1**)  Summary of screening data
Genes (192): AHR, AIP, AMBRA1, AMOTL2, ANKRD26, ANKRD28, ARID2, ARNT, ASTE1, ATG9A, ATP1B4, ATP5F1B, AXIN1, BAG6, BBX, BICD2, BICRA, BIRC2, BTBD9, C2CD3, C2CD5, CAB39, CAMSAP2, CAND1, CAPRIN1, CASP2, CBFB, CCAR1, CCDC6, CCDC71L, CCP110, CDK5RAP2, CDK8, CDKN1A, CEP120, CEP135, CEP152, CEP295, CEP350, CEP57, CEP76, CEP85, CEP97, CFAP410, CFAP97, CHD8, CLK3, CPAP, CRACR2A, CRADD, CSK, CSNK2A2, CTNNBIP1, CUL3, CYRIB, DET1, DHX29, DYRK1A, E2F1, E2F7, EIF3D, EP300, FAM193A, FBXO11, FBXO42, FIBP, FLCN, FOXC2, FRMD6, FRYL, FUBP1, FUBP3, GCLC, GMEB2, GPATCH8, GSK3B, HBS1L, HMGXB3, HYLS1, IKZF2, KCTD5, KDM5A, KEAP1, KIAA0753, KIF15, KIF18B, KIF2A, KLF6, L3MBTL3, LARP1, LATS2, MAP2K3, MAP3K4, MAPKAPK2, MED16, METTL14, MKKS, MNT, MTHFD1L, MYBL1, MYO9B, NCOA5, NEK1, NF2, NMT1, NUPR2, OR56A4, OTUD5, PAN2, PARP1, PAXIP1, PBRM1, PCBP1, PCNT, PDCD10, PELO, PGP, PHF20, PIBF1, PIDD1, PIH1D1, PLK4, PPP1R35, PPP2R5D, PPP6R3, PTPN14, R3HDM4, RB1, RBFOX2, RBM10, RBM12, RBM15, RBM5, RECQL5, RIF1, RPL22, RTTN, SAFB2, SASS6, SAV1, SCAF4, SCAF8, SCAPER, SEPSECS, SETD1B, SGF29, SHMT2, SLC20A1, SLC30A9, SLC39A9, SLC9A7, SPIN1, SRRD, SSNA1, STIL, STK11, STK40, STRIP1, STRN, TAOK1, TASP1, TEDC1, TEDC2, TGFBR1, THRAP3, TIPARP, TLNRD1, TM2D2, TP53, TP53BP1, TRAF3, TRIM37, TRIR, TSC1, TSC2, TUBD1, UBE2K, USP28, USP34, USP9X, UXS1, VAC14, WLS, XPO7, XPR1, YLPM1, ZC3H15, ZFP91, ZGPAT, ZMAT3, ZNF691, ZNRF3

Column: elife-73944-supp1.xlsx-Summary-Alternate
Caption: 91, 136, and 56 high-confidence hits that positively or negatively affected cell growth, respectively (**Supplementary file 1**)  Summary of screening data
Genes (11): BICRAL, CEP295, CFAP410, CFAP97, CRACR2A, CYRIB, NUPR2, SGF29, TEDC1, TEDC2, TRIR

Column: elife-73944-supp1.xlsx-Summary-ENSEMBL_ID
Caption: 91, 136, and 56 high-confidence hits that positively or negatively affected cell growth, respectively (**Supplementary file 1**)  Summary of screening data
Genes (186): AHR, AIP, AMBRA1, AMOTL2, ANKRD26, ANKRD28, ARID2, ARNT, ASTE1, ATG9A, ATP1B4, ATP5F1B, AXIN1, BBX, BICD2, BICRAL, BIRC2, BTBD9, C2CD3, C2CD5, CAB39, CAMSAP2, CAND1, CAPRIN1, CASP2, CBFB, CCAR1, CCDC6, CCDC71L, CCP110, CDK5RAP2, CDK8, CDKN1A, CEP120, CEP135, CEP152, CEP295, CEP350, CEP57, CEP76, CEP85, CEP97, CFAP410, CFAP97, CHD8, CLK3, CPAP, CRADD, CSK, CSNK2A2, CTNNBIP1, CUL3, DET1, DHX29, DYRK1A, E2F1, E2F7, EIF3D, EP300, FAM193A, FBXO11, FBXO42, FIBP, FLCN, FOXC2, FRMD6, FRYL, FUBP1, FUBP3, GCLC, GMEB2, GPATCH8, GSK3B, HBS1L, HMGXB3, HYLS1, IKZF2, KCTD5, KDM5A, KEAP1, KIAA0753, KIF18B, KIF2A, KLF6, L3MBTL3, LARP1, LATS2, MAP2K3, MAP3K4, MAPKAPK2, MED16, METTL14, MKKS, MNT, MTHFD1L, MYBL1, MYO9B, NCOA5, NEK1, NF2, NMT1, NUPR2, OR56A4, OTUD5, PAN2, PARP1, PAXIP1, PBRM1, PCBP1, PCNT, PDCD10, PELO, PGP, PHF20, PIBF1, PIDD1, PIH1D1, PLK4, PPP1R35, PPP2R5D, PPP6R3, PTPN14, R3HDM4, RB1, RBM10, RBM12, RBM15, RBM5, RECQL5, RIF1, RPL22, RTTN, SAFB2, SASS6, SAV1, SCAF4, SCAF8, SCAPER, SEPSECS, SETD1B, SGF29, SHMT2, SLC20A1, SLC30A9, SLC39A9, SLC9A7, SPIN1, SRRD, SSNA1, STIL, STK11, STK40, STRIP1, STRN, TAOK1, TASP1, TEDC1, TEDC2, TGFBR1, THRAP3, TIPARP, TM2D2, TP53, TP53BP1, TRAF3, TRIM37, TRIR, TSC1, TSC2, TUBD1, UBE2K, USP28, USP34, USP9X, UXS1, VAC14, WLS, XPO7, XPR1, YLPM1, ZC3H15, ZFP91, ZGPAT, ZMAT3, ZNF691, ZNRF3
